Paper: PMC13513354
Source: Rummagene, which extracts columns of genes from supplementary tables. Genes are given as human symbols even where the study used another organism, and not in the table's order.

Column: v1.xml-Table_1-Gene
Genes (10): EEFSEC, GNGT2, INTS12, SLC9A2, SIPA1, CDK2AP1, ZSWIM7, RAPGEFL1, HR, ORMDL3

Column: v1.xml-Table_2-Gene
Genes (5): IL18R1, HMG20A, CAMK4, PSMD3, ORMDL3

Column: v1.xml-Table_3-Regulon
Genes (18): STAT4, RUNX1, IKZF1, JAZF1, BCL11A, ETS1, HIVEP2, TRERF1, SPIB, FOXO1, GTF3A, POU2F2, IKZF3, EBF1, ZNF521, KLF4, NFATC3, TCF4
